Gene lists read by software from the paper's tables and supplementary files (Rummagene). Names were converted to human gene symbols, whatever the organism studied; row order is not kept.

Genes (6): ABRACL, CASC3, ESR1, MSL1, NF1, S100A11
Column: main.nxml--Unnamed_1
Caption: the Table S2. Comparing classification performance based on highly variable features and all features (**Table 2**)  The list of common genes of CKG’s gene annotation and GECTTNMT-ND2RGS13MIEN1SOX11

Genes (6): AGR3, CD3D, FABP7, ORMDL3, PI15, SLC30A8
Column: main.nxml--Unnamed_2
Caption: the Table S2. Comparing classification performance based on highly variable features and all features (**Table 2**)  The list of common genes of CKG’s gene annotation and GECTTNMT-ND2RGS13MIEN1SOX11

Genes (6): CASC3, CTTN, HLA-DRA, PI15, PLEKHA5, TCEAL1
Column: main.nxml--Unnamed_3
Caption: the Table S2. Comparing classification performance based on highly variable features and all features (**Table 2**)  The list of common genes of CKG’s gene annotation and GECTTNMT-ND2RGS13MIEN1SOX11

Genes (5): CD3D, ERBB2, HSPB8, PLEKHA5, PPP1CB
Column: main.nxml--Unnamed_4
Caption: the Table S2. Comparing classification performance based on highly variable features and all features (**Table 2**)  The list of common genes of CKG’s gene annotation and GECTTNMT-ND2RGS13MIEN1SOX11

Genes (5): CTTN, MIEN1, MT-ND2, RGS13, SOX11
Column: main.nxml--Unnamed_9
Caption: the Table S2. Comparing classification performance based on highly variable features and all features (**Table 2**)  The list of common genes of CKG’s gene annotation and GECTTNMT-ND2RGS13MIEN1SOX11

Paper: PMC8335627
